Paper: PMC10101779
Source: Rummagene, which extracts columns of genes from supplementary tables. Genes are given as human symbols even where the study used another organism, and not in the table's order.

Column: crt-2022-1440-Supplementary-Table-1.xlsx-S1_Table-Unnamed_3; crt-2022-1440-Supplementary-Table-3.xlsx-S3_Table-Unnamed_3
Caption: in 64 samples from 25 patients, with each sample presenting 342 variants on average (**S1 Table**)
Genes (67): GNAQ SLC2A1 RET GNA11 STK11 PDGFRA SMAD4 XRCC6 EP300 ATM DPP4 NPM1 ERBB3 SMARCB1 KRAS RB1 GNAS CDKN2A PARP1 FGF14 FGFR2 NRAS SHKBP1 ERBB2 XRCC5 CTNNB1 TAC1 HNF1A SRC KIT APC NFE2L2 PIK3CA FLT3 CASP8 IDH1 ABL1 CSF1R ARID1A WNT16 KDR ERBB4 EGFR ALK MLH1 PRKDC TGFBR2 JAK3 EDN3 FBXW7 CDH1 IGF1R NOTCH1 PTEN BRAF FGFR1 MPL MAPK1 SMO FGFR3 AKT1 JAK2 TP53 MET HRAS VHL PTPN11
